Paper: PMC9853436
Source: Rummagene, which extracts columns of genes from supplementary tables. Genes are given as human symbols even where the study used another organism, and not in the table's order.

Column: NIHMS1843099-supplement-Table_S3.xlsx-Sheet1-gene_name
Caption: in these total lung samples, we identified pDCs (fig. S3, B to G, and **table S3**)
Genes (748): B3GNT5 SIK3 UBE2E2 ZNF577 ZNF831 CHD1 LCP2 ECE1 RBMS1 NAMPT INSR FRMD4A IL1R2 FOXN3 APAF1 CTSD CYTH1 TRERF1 HIVEP1 DEPTOR CHD7 PLEK2 TC2N SEL1L3 TMEM117 PATJ MS4A4E HPS5 BICDL1 MT-CO2 IL18 PALM2AKAP2 DGKD STAT4 OXSR1 RB1 STK10 DLEU7 DAPK1 CLNK PIP4K2A GLCCI1 MTMR10 LDLRAD4 PLEKHG1 KYNU FGD6 TIAM1 SEMA7A SERPINB9 ARHGAP24 SLC20A1 CD28 PTPRE CCDC126 PDGFC CLEC4F RUNX2 RAB10 CFLAR CPM LAMP3 MTHFD1L SLC1A3 SAMD12 FOXO1 XYLT1 MLLT3 MS4A4A ITSN2 IL7R ADAM12 ZNF804A ARHGAP26 DLGAP2 CSF2RA NRP1 SFMBT2 GPRIN3 MARCHF8 OGFRL1 MGLL APBA1 CD226 SMYD3 IRF8 SIPA1L1 MGAT4A MYO1F KIAA1958 SHTN1 SLC9A9 SKI NRG2 PAM UGCG CEP350 THRB PARP8 CCDC88C FNDC3B TXN CAMK1D MED26 RNF150 TNFAIP3 LGMN VOPP1 P2RY6 BCL6 DPYD ST7 TOM1 CNR2 SBF2 ELL2 KIF16B TUT7 UVRAG HBEGF PSTPIP2 SAMD3 GRB10 CEMIP2 MAML2 CD58 ERN1 LCP1 ATP8A1 FARP2 WDFY4 DSE MEIKIN INPP4B KCND3 ADAM10 HERPUD1 JAZF1 TNFAIP2 BCL2 TBC1D5 STK4 CD274 RNF19A LRP1 KIF1B HLA-DQB1 KAT2B NFATC2 HTT AHR PLCL1 HDAC9 CBFA2T3 DUSP5 DPP4 PRELID2 COTL1 CTSC FPR3 LRBA RAB30 RAB7B BMAL2 SLC2A3 LPP ID2 CYYR1 SLC24A4 CTNND1 SDK1 STRIP2 FNIP2 ZNF710 RASSF4 PKIB PHC2 COL24A1 IKZF3 IDO2 P2RX7 PHEX MEF2A SIPA1L3 RFTN1 CDC14A MALT1 DENND1B DTNA RABGAP1L MAST4 LAPTM5 UPF2 SEC14L1 CRACD ST6GAL1 SLC16A10 ZFP36L2 CNOT6L FTL SSH2 IDO1 BCAT1 EDEM1 NIBAN3 STARD13 PDE4B SLAMF7 SH3PXD2A TMEM163 HLA-DPB1 HSPB1 ST3GAL6 IPCEF1 FMNL2 PITPNC1 MAML3 BTLA MGAT5 NET1 MGAM FOXO3 WDFY2 ATG7 PPP1R16B RHBDF2 ATP11C CCDC6 BNC2 IQCE CD247 COLEC12 IL15 NR1H2 N4BP2L1 F13A1 FBXL14 TPRG1 NPL SORL1 INPP5A PAWR CD200 PALD1 TSPAN14 SETBP1 GLYATL1 C1orf54 VAV3 INPP5D HSP90AA1 S100Z PEAK1 ANPEP FKBP5 SPIDR ZEB2 ARID5B CD74 FRY KCNK6 EPB41L3 STAB1 RNF213 NFAM1 CYRIA PRKCQ FLT3 WNT5B PTPRS FYB1 SEMA4D AP2A2 DISC1 SPEN CSF1R PTGS1 DUSP4 ATP11A MSI2 MTSS1 INPP5F ANKRD33B SGK1 PRKAG2 PLEKHA5 FLNB KDM2B FNBP1 GNAO1 IL1R1 VHL PLA2G4A CYFIP2 MYO7B GRAP2 EPSTI1 ATP2B1 OLR1 ITGAL SNTB1 ENO4 RIN3 BMP2K DOCK4 NKTR SLC15A4 BCL11B PRDM1 NEGR1 KLF12 CLIP4 FTH1 DAB2 MOB3B FAM135A ANKUB1 MARCHF1 ZNF462 JAML ENOX1 TTYH2 RAPGEF1 ASAP1 ENPP1 PDE4D LY75 ADGRG6 AFF3 NCAM1 ANTXR2 SRGN GPC5 ITGAX ZDHHC17 ANXA6 NHSL1 WIPF1 ELOVL5 PDK4 TTYH3 CLEC10A SRGAP1 GPR183 ABTB2 EPB41L2 AIDA LEF1 FUT8 BIRC3 DAPP1 DAGLB XAF1 RAB8B FRMD4B NAAA RGL1 HGSNAT TNFRSF1B RIN2 NAV1 SLC9A7 ALOX5 MSR1 ETV3 TET3 ITGA4 ZFAT MYO9A FARS2 HLA-DQA1 SRSF7 CMIP FMNL3 PLPP1 KLHL22 SUSD6 UST TNIK PILRA QKI MCTP1 CACUL1 CD83 FER ADAM28 GLUL BCL11A ZFYVE28 ELF2 SEPTIN6 STK17B SLC22A23 RUNX1 LYST RERE DCAF6 CHST11 MITF ZNF490 RAB11FIP1 COBLL1 FOS JADE3 DOCK10 LILRB3 DST TBXAS1 MAP3K13 ARRB2 SAMHD1 EMB ZNF366 KIF2A TRAF1 PTPN1 PAK3 PLXNA4 CD86 CDCP1 PSMG4 APOL3 ATXN1 CD300A HSPA8 RIPOR2 OFD1 PLEKHG4B MCTP2 PSD3 PLXDC2 SLCO2B1 ALCAM TFRC ABCC4 DOCK5 ATP9B HLA-DMB LDLRAD3 RESF1 NFKB1 PPM1H NLRC5 SMAD3 ANKRD28 SNX22 SLC11A1 CD44 NCALD MAP3K14 ETS1 EIF4G3 PELI1 DNASE1L3 DOCK8 ETV6 NFIA MERTK CPVL IRAK2 THADA CAMK4 TLR2 CKLF SULF2 TET2 DACH1 P2RY12 TANK CPED1 RBPJ JAK1 CDHR3 OPRM1 AREG TRPS1 SUB1 CREB5 TOX RNF130 PDE4A CHSY1 RASA3 HPCAL1 LST1 PRKCE CCSER1 PIK3CB ATG4C SDCBP CPNE3 GRAMD1B GNAQ CCR7 NRP2 THEMIS RHEX MAF FHAD1 IL3RA FCGR2A MYEF2 ZDHHC20 ZNF516 TAP2 PAK1 ST18 ABHD12 PRKCH FHIP1A ME1 ITSN1 CLIC2 ASPH RNF149 CSF3R PIAS1 L3MBTL4 QTMAN BCR TMEM51 ADGRE2 NUMB PTPRC CASK RELB IRF4 LRMDA MT-ND3 HIF1A MEF2C LAIR1 GLT1D1 SYNE2 AQP9 CHKA PCNX2 DENND4C EPHB1 CARD11 NEK7 SAMSN1 DYSF FYN RNF13 MTUS2 FCHO2 GRK3 CYRIB PCNX1 ARHGAP18 HIVEP2 IQGAP2 OSBP2 RUBCNL HSH2D SMPD3 SNCA PPP2R2B PDE3B BID AUTS2 C1orf21 TSPAN5 RALA IL13RA1 CBLB AOAH RTN1 MFSD1 LRRK2 IRAK3 ZNF331 IL1RAP AXL SLC8A1 AAK1 C1QB AKT3 CLEC4C PLEKHM3 EML4 FGD4 SH3RF2 NR6A1 MYBL1 BCL2L11 ITPR2 PLSCR1 ATP8B4 ATP13A3 SKAP1 LITAF HNRNPA2B1 MRC1 NUBPL FILIP1L TFEC DENND1A REL DMXL2 ST3GAL5 SKAP2 ADGRB3 CIITA TMCC3 PAG1 NCOA7 GAS7 TNS3 TBC1D9 VPS37B PID1 CAMK2D PICALM LRRK1 CD6 ANKH ACTN1 PPP3CA CDRT4 MCF2L2 PARVG USP12 MCOLN2 SDCCAG8 VAC14 ARHGAP22 DIPK1A LSP1 STX12 PTK2B GAB3 SYTL3 ZFP36L1 CLEC9A SNX30 ZBTB46 BASP1 UTRN MED13 ELMO1 CCND1 RAB31 WARS1 PARM1 CBL FCHSD2 RAB37 ZEB1 FCGR2B ITGA9 FSCN1 SH3BP5 P2RY14 DENND3 ENTPD1 HLA-DRB1 INPP4A ITK CD96 ARAP2 CADM1 CLCN4 FMN1 DDX60L ROBO1 TRPM2 CTSB PCED1B CERS6 SLCO3A1 ST8SIA1 HSPH1 RORA PTPN2 CYBB MAP2K1 SLA PACS1 SH3PXD2B TTN RUFY3 MBP ARID1B ETS2 ZDHHC14 SLCO5A1 ETV5 PPARD TJP2 RGCC HLA-DRA VCAN POGLUT1 KCNMA1 ITPR1 MB21D2 RBM47 GRSF1 SMAP2 NEDD9 GPR157 PTPN22 PSAP PHACTR1 STIM2 APBB1IP SNX3 BAZ2B XCR1 GAB2 NIBAN1 ARHGAP10 PPP2R5C GABARAPL1 MS4A7 NLRP3 KCNIP1 TBC1D8 CD163 CD2 SKIL SLFN12L NUB1 SLC41A2 PPARG TCF4 PRKCA ANKS1A CD1C NCKAP5 ERICH1 TMEM131L ACSL1 RGS1 VEGFA PTK2 ARHGAP15 VDR LAMP1 AHCYL2 FPR1 MS4A6A SPPL3 TENM4 UBAC2 DLG1

Column: NIHMS1843099-supplement-Table_S1.xlsx-Sheet1-gene_name
Caption: a strong IFN-I response signature expression (Fig. 1, D and E; fig. S1C; and **table S1**)
Genes (403): CPM IFITM3 SERPINA1 EDN1 PIK3CG ZEB1 ADRA2B APOBEC3G NMI MT3 ERAP2 THBS1 OGFR TRAFD1 PLA2G4A OLR1 EZH2 TIMP3 IFI44 MMP8 ISG15 USP14 PRSS36 LGALS3BP PROC LCP2 ISCU SERPINE1 RAP1B GNB4 PDP1 ARF4 ITIH1 MMP9 GSN HNF4A SIRT6 C8B IFI44L CD47 KYNU MVB12A LRP1 PLAT IL4R CCL5 CFD TIMP2 CCL15 PREP AKAP10 SH2B2 IRF2 CR2 GDA USP16 DOCK9 PLSCR1 TRIM5 DOCK4 PSME2 PNPT1 SLC25A28 C4BPB LGMN LAMP2 CD46 PLAUR ITGA2 HTRA1 WDR1 SP110 CSF1 CPB2 TF FBN1 PSMB9 KCNIP3 SMAD3 USP15 C8G WNT5B LY6E CALM1 F5 CXCL9 TAP1 CTSB CDK5R1 PIM1 FTH1 CCL8 MMP13 CTSE LAP3 FGG KLK1 LGALS3 DUSP14 CA2 PDGFA F13B RNF31 GBP2 ZFPM2 FYN TRIM25 CP CCL7 MEP1A RAF1 HMGCS2 SCG3 RHOH TNF RAC1 SELL CTSO CBLB SERPING1 PCLO GMFB PF4 F2RL2 PPP2CB PLEK COMP CAPN2 IL1A ANG TXNIP GZMK DCT CD74 DGKH MYL12B CD40 MST1 MMP15 PSME1 DOCK10 CALM3 GMPR RBSN KCNIP2 CPQ CXCL10 CTSL KLF7 GNGT2 CTSK MSRB2 F8 RIPK2 PDGFB CFH TDRD7 PRSS23 A2M C1QC JAK2 PCSK9 TENT5A TMPRSS6 IRF9 LCK MMP11 STAT2 IL1B CASP5 GP9 CACNA1A GRB2 CTSC NOTCH4 CCRL2 LAMP3 IFIT2 F3 ANXA1 VWF ADAR SPARC EPSTI1 TRIM26 CASP9 WARS1 LIPA MMP12 CXCL3 EHD1 LYN PSMB8 TIMP1 TRIM21 IL18 MMP3 SERPINB2 VCPIP1 TNFAIP3 PARP9 APOC2 IL23A WAS HERC6 F10 DUSP5 RCE1 SAMD9L CTSH PRCP KLKB1 PECAM1 CASP1 LEFTY2 CLU FCER1G SERPINC1 C9 SAMD9 PIK3R5 PLG C1R CSRP1 HPN ACTN2 F12 IFIH1 RTP4 F7 DHX58 IFITM2 MMP10 BATF2 IRF1 GNG2 PSMA3 DUSP6 CTSD GZMA KLK8 GNAI2 LPAR6 CPN1 S100A12 MOV10 MBL2 IFI30 CEBPB TFPI2 PFN1 PPP4C RSAD2 CASP7 HPCAL4 F9 ANXA5 CTSV GATA3 LTF MYL12A NCOA7 EIF2AK2 COL4A2 CRIP2 CD36 XPNPEP1 SH2B3 OAS1 BMP1 STX4 CD55 MMP14 PIK3CA DYRK2 DGKG BRPF3 HRG MMP1 IL6 PROZ GCA THBD PHEX CD40LG ISG20 RHOG USP11 FCN1 CCL3 IL7 CXCL2 B2M NUB1 PLAU ADAM9 OASL GZMB PRDM4 CXCL11 PLA2G7 FGA S100A9 SRC C2 GBP4 CCL4 CFI PARP12 ITGB8 C3 F2 PROS1 GP1BA IFIT3 FURIN CDA CMPK2 PRSS3 UBA7 ACOX2 CCL20 CASP10 BST2 RASGRP1 TMEM140 ELF1 CMTR1 IFI35 C8A CASP4 CASP8 L3MBTL4 HELZ2 VEGFA USP8 USP18 MX1 C1S APOA1 CR1 CASP3 HSPA1A RABIF CNP GNAI3 ITGB7 FN1 UBE2L6 C1QA APOA4 KIF2A S100A13 SPOCK2 IRF7 DDX60 RGN HSPA5 APOC1 SIRT2 DPP4 MSRB1 APOBEC3F PEF1 PRKCE PROCR CTSS IFI27 S100A8 ITGB3 APOC3 HLA-C MMP2 MMP7 CFB MASP2 MAFF PRKCD GPD2 PSEN1 F11 GNB2 CXCL1 CD59 ATOX1 CREBBP ITGAM IL12B PARP14 LTA4H P2RY1 CD9 ME1 RNF4 FDX1 IFITM1 CAPN5 TRIM14 RAPGEF3 GNG12 IL15 S100A1 CDH13
